Paper: PMC9731154 (part 1 of 3)
Source: Rummagene, which extracts columns of genes from supplementary tables. Genes are given as human symbols even where the study used another organism, and not in the table's order.

Column: DataSheet_2.xlsx-Table_S5-Supplementary_Table_S5_Differentially_expressed_genes_between_post-treatment_tumor_and_normal_lung
Caption: amplified by polymerase chain reaction (PCR), using specific primers ( Supplementary Tables S1 and **S2**)  Click here for additional data file
Genes (1835): SYVN1 VPS35 MAPK8IP2 SLC35F3 ZBED8 SPTBN2 NSF PHLDA3 CCL17 COL1A1 MLPH ZSWIM9 ATP13A1 CCDC24 SLC25A17 SHISA2 ADRA2A PARK7 FARSA ATP6V1D GSTA1 PRKRIP1 TSN MOB1B NIPSNAP1 NDUFAF8 AP3S1 FBXO32 PKNOX1 ACSM3 MROH1 RCN1 MEDAG TTC39B PPIP5K1 ENC1 C17orf107 TFB2M RUNX1 NUP42 UGCG GOT1 GALNT10 PI15 TMEM185A ATP12A MAP7D2 ZKSCAN7 TMEM97 KCNQ3 SLC2A1 ZMYND8 SSR4 SQLE HSPA4 SNRPD3 RPF2 ITCH SMIM15 PRDM8 CPNE7 PCSK1N NUDT15 WDR72 PLEKHD1 BATF CD74 IL36R MAPK1 NELFCD TSNARE1 NCS1 DUS2 RFLNA MRPL3 GCAT CREB3L2 SEC24D PRDX2 AGTRAP DTWD2 TMEM106B LAD1 CALU TXNDC17 KCND1 DBI PLEKHA8 HILPDA AKAP17A BSDC1 PABPC1L COX7C LEKR1 MPC2 RCN3 NREP FOXA3 GALNT6 DPP9 SOX9 DLD TCFL5 DNTTIP1 KRT15 TMEM185B STRA6 PKIB TRIM24 MRPL52 BIK PCP4 MMP14 HYLS1 BCKDK EPN3 FAM174B MYPOP TRIB3 ZNF717 CAPG CLDN3 GABPA ADAM8 NDUFAF5 TK1 SLC46A1 VIL1 HTRA3 VAV1 H1-0 RAB15 ESCO2 DPP3 FAM20C CUTA SLC5A6 GBP5 PTPN9 TUFM PYCR1 SLC33A2 PHKB RAB36 KIF2C VPS41 TARBP2 TM4SF18 HSD17B2 ZCCHC9 MAL2 LYSET NUP210 SPINT1 KLK2 NRROS SUGCT ANKEF1 PHKA1 EFNA4 TIMM9 FBXO16 OCSTAMP PDIA2 IFNGR2 WDR5B EEF1E1 SLC12A8 PUS1 LAMTOR2 TSPYL5 LCT FCSK CLDN1 NDUFA6 PAIP1 HOOK1 IARS1 TMC8 WDCP HOXC6 TRABD UBE2S SNX9 ELF5 PVALB AQP3 TBX15 MLST8 QPCT HS3ST3A1 AVPR1A DTNBP1 DRC12 TLCD1 SLC33A1 NEDD1 IQANK1 COL11A2 TRIM46 SGPP2 TLCD3A YIPF1 ZNF831 DAP ITGA11 ZNF253 HES6 MPHOSPH6 ZSCAN12 HLA-DMB PDCL3 SYS1 PATJ TRUB1 ANKRD37 CEMIP FUT3 GPCPD1 ZNF133 ZBTB18 PARM1 CEACAM1 CCL22 TMED8 NDUFB9 CCNG1 PDIA3 SPMIP8 PRKD1 CSF2 ADRM1 ZFYVE16 GOLGA6L9 INTS6L FERMT1 SLC9A1 SCGB3A2 CENPW LRAT SEC61G SOAT1 MMP7 FLOT2 PPIL1 EME2 CYP2D6 MUC3A TMEM230 LAMTOR3 SYCE3 PRMT5 MIA2 TDG FOXA1 ADTRP ERAP1 RUNX2 ABHD12 MEGF6 SLC66A1 RRAGD TARS1 SLC6A20 SERPINE2 CDC6 SLC7A8 LRP11 TXNRD3 COMMD8 TTC22 ASB6 AMBRA1 AZIN1 ANKRD22 VWA1 CLUL1 KCNRG ALDH4A1 CDC45 ADGRV1 SCAND3 KLF8 SMPDL3B ADK RNF14 IRF6 DNPH1 CAPN8 SLC22A15 NUDT14 EXOSC7 SNCAIP PPP1CA RAB7B ECM1 PLPP4 IFNLR1 COL1A2 ABRACL PLEKHG4 CEP15 DDHD1 VAC14 FAHD1 ITPR2 RDH11 BTK HMGA1 RFX7 RBAK SPP1 MB MMP9 SKP2 PPCS IBSP TM7SF2 SH3PXD2A SERPINF1 GSDME SLC28A3 C5 CLDN12 GOLGA8N BACE2 RGS19 CPAP GRHL2 MRPL30 ZNF844 DCXR HOXC10 ACSS2 DSP RIIAD1 CHKA ERP29 YEATS4 GGT6 FHL2 VDR MVK KIAA1586 SPDEF TRIM50 SUCO TMED3 SUB1 ZNF536 AHCY NPTX1 TCEAL9 AKR1C8 ACY3 IFRD2 GPR183 RASL11A GJB2 TRIM39 SH3BP4 COL11A1 ESRRG TP53I3 COA1 ZNF2 GEM SMYD3 GFPT1 GXYLT2 CLINT1 CGREF1 DDR1 MRPS26 UTP4 C3orf80 DIO1 RBFOX1 RBM43 AMBP HOXC8 ANKRD34A PAPLN FOXC2 DPP4 C1RL PGC ADAMTS16 FAM3C CORO1B TBC1D14 LIMK1 GPAM NSDHL CYP27B1 DHRSX SIPA1L3 HOXB2 PGAP6 MICOS13 PNMA6A IGSF3 TRIP11 PSD HM13 CST3 CPNE4 DNAAF5 CECR2 PDK3 ELAPOR1 WNT10B STK31 VILL TSKU TPPP3 MFAP5 ZNF598 ARSB FUNDC1 LRRC17 MACROD1 KLHDC8A TMED7 CIB1 PDLIM4 CAD SPON2 TMEM9 GJB1 DGCR2 CCT8 GDF15 NINJ2 NUDCD1 MANF RAP1GAP POLR3GL RRP1 ZHX3 CCDC192 BLTP2 CILP2 GRAMD4 ZG16 ATP13A2 EN2 HKDC1 MTRFR AFG2B MTSS1 ZDHHC9 PALM3 NFYA DNAH2 MEX3A TTBK1 NDUFS6 FAM20A CYCS RTKN SCD TMEM164 SLC22A31 TM4SF4 LGSN CYP3A5 HSD11B2 ERO1A CA1 BMP8A WWC1 PPP1R1B ACSL5 THBS4 SYNE4 RSPH1 FAIM2 HSPB1 MMD C2orf42 DMBT1 SFTPD ZNHIT1 FAM241B CCDC80 TFF1 C3 IFT172 IGFL4 STIL MED13 ACTA2 SPARC HLA-DRB5 AIFM3 PITHD1 GSTZ1 C1orf35 IDH2 SEMA4F KRT80 PTBP3 GNPDA1 GGCX XRCC4 C1QTNF3 CFAP221 FNIP2 ATP9A IL37 ZNF787 TNS4 PKM PODNL1 GADD45G ARHGAP26 TBC1D30 BCO1 TIMM17B CABLES2 HOXA10 CLCA2 EIPR1 AIDA FMO5 GPAA1 TFF3 FAM174C SLC9A7 LONP2 WASHC5 PQBP1 HAND1 ADAM28 ZNF391 SDF2L1 RNF43 COPS7A SUV39H1 ADPRM RSPRY1 PAK6 PI4K2B APEX1 ETNK1 MYH6 SERPIND1 KHDRBS3 MED9 TCEA1 TESC SPINT2 RHOV ASB9 LRFN4 KIF26B ABHD17C PLN ZNF74 MUC13 ABHD15 COL5A2 CLUH CFAP57 SART3 PGAM1 STK32A ELOF1 GMPPB CD24 PLTP FNDC10 LSR DMKN GGPS1 PDIK1L CXCL10 FBXL8 MRPL49 ROS1 FNDC1 RNASE1 MLXIPL ACVR1B LGALS4 OARD1 GADL1 ATXN10 SLC36A1 TST CEP162 MRPL20 UROS AKAP19 RHBDL2 RGS10 NR2F6 GMDS ALG11 ARPC1A OCIAD2 NDUFA10 PLCH1 BMX MYBBP1A TM9SF4 DOK5 SLC25A14 SRC GOLPH3L GRWD1 FGG PITX1 TMEM182 PCLAF NAPSA RUVBL1 EXOSC4 SNX30 MDK STK39 NCDN POR GTF2A1 ATP6V1G1 TIMM23 ZSCAN31 OMD BCAT1 LRRC36 DNAJA3 CLDN9 CLEC2D GPATCH11 TRMU ANTKMT SDHB BHLHE41 MAT1A CALM3 RHPN1 XAGE1B SPNS3 ATPAF2 NUDT21 IFT81 IRX3 LTN1 MED11 P4HB RAE1 VARS1 VSIG10 SLC34A2 USB1 C1QL2 ACTR3C SUOX EVA1A ZBTB1 ABHD4 PPP1R14D PAIP2B FBXO4 JPT2 TCEAL8 B4GALT7 TMTC4 TRAM1L1 MAP1A ANKDD1B MAP3K21 FGL1 KAT2A ENTPD7 ZNF888 ASL SIAH2 ZNF511 ARL8A CCDC14 GOLT1A DESI1 SCTR KRT23 ZNF322 HOMER2 LIN52 GFUS CTHRC1 F12 NUDT8 USP45 HACD3 SMIM43 GSAP DPM3 FIZ1 SNRPB2 C2CD4A VIPAS39 CREB3L4 PAK1 NUCB2 CFAP300 RWDD4 HMGN1 PEX19 AOC2 ELFN2 ARV1 GAP43 HLA-DPA1 ACTL10 ARL1 HIF1A RIOX1 FANK1 SLC25A13 SMARCD3 ZNF214 PSMD14 BARD1 ZNF143 IFT56 LIF DDAH1 VCAN CIAO1 ANKRD55 FOXJ1 NOC3L EIF6 OXLD1 PDSS1 ITGA2 SND1 NET1 PDIA6 SERPINA1 SYT1 NETO1 SHROOM1 E2F8 TIMM17A SORCS2 PDE12 P3H1 NTHL1 NDUFB3 ZNF227 RPA2 SOX2 SH3PXD2B MAGEL2 E2F2 TDP2 KCNE4 DDI2 GNL3L TGDS SGK2 PHKG2 CCNB1IP1 POM121C BPIFA2 SBK1 ERG28 HYOU1 KLHL36 TOMM34 CTPS1 CABP4 RPP25 ACAD8 SHLD1 TBC1D32 CFAP95 HHIPL1 YKT6 TAF4 SMPDL3A MED30 MCM5 NCBP3 SLC44A4 PPM1J COL6A3 CYP21A2 MRPS12 TARS2 GDAP2 ME1 LRBA P3H3 MRPL34 SNF8 SEL1L3 TMEM38A TMEM106C MED15 NEURL4 SLC37A3 KIF22 SLC4A2 HAPLN3 PPP1R35 KCNJ15 AMY1A TSTD2 ELANE REEP2 ANKHD1 MEST GSTP1 ZDHHC21 CAMK2D JAK3 COMP FUCA1 XAB2 IMMP2L SNRPE SAMTOR NUDT5 PIK3R3 TMPRSS3 HMGN5 S100B PREB CYP2R1 COL3A1 ALDH6A1 DHX34 PARP16 PTK6 CIAO3 PROM2 CLDN2 HDAC2 FAM185A SLC16A7 NSD2 HGD MACROH2A1 IPO9 TNFRSF25 PIGT SEM1 TPBG EDEM2 SLC50A1 ACSS1 NAGLU ALDH3B2 PAM STEAP2 AQP5 EEF2KMT MYLK4 CXADR KCTD19 SLC26A9 ZNF317 ZNF425 SLCO4C1 FA2H POSTN PLA2G12A SMIM26 EPHX1 CISD2 DCLRE1B CREB3L1 BNIP5 SLC27A2 NOX1 HOXB9 ACTR5 PHLDA2 B3GAT2 CLEC5A VARS2 BHMT2 SMIM22 ATP5MF PEX6 ATP8A2 ENTREP3 DNAH9 TRIT1 LDB1 GFRA3 LPCAT2 RAMP1 CCL19 FRZB TREML2 ZBTB25 LSM2 LGALS3BP C9orf152 NDUFS8 ALDH18A1 ERBIN NDUFV1 FNDC4 FOXP3 C1orf210 ESPNL KLHL12 NME5 MEGF11 KCNJ5 NOP16 SLC2A11 CMTM8 TMEM62 NOG DHRS7B NECTIN4 SCFD2 STX18 LAPTM4B IKBKE RIDA ZNF19 SNRPF BRAP CTNS SLC25A1 GGT5 TTC8 PDE6B REN ANKHD1-EIF4EBP3 VPS45 SDHAF3 LYPLA2 TOX3 SLC22A3 SIX4 MRPS34 KMT2B MSI2 C8orf33 ZFYVE19 CMKLR2 TMEM163 VPS53 TMEM250 TASOR2 HSD17B4 DNAJC12 TTLL4 IL36G GTF3C6 SCIN NPC1 HOXC13 C6orf141 TRAPPC2L FHL3 CXCL11 NUDT16L1 OSGEPL1 SEMA4B HGH1 BAK1 LONRF2 INTS11 TFAP2C KRT10 OLA1 CDYL2 CD80 FAAH ERFE H3-5 AK2 RECQL5 HSPH1 CCN6 HS6ST2 CST2 COL10A1 BCR DUSP23 ITPRID1 COL9A3 RAB17 ADH1C CXCL14 MVD C12orf75 BZW2 PDXK LCN2 LDAH PIGR MSANTD4 FBXL4 SAMD12 CLIC6 FH COL14A1 RWDD2B CASK SNAP29 KDELR1 SDK2 TMPRSS4 CSTB MKS1 DOK4 CYP1B1 SERPINF2 UPK3A PLA2G12B BTBD2 NDRG3 SPINK1 TRIM2 SLC39A4 PRRX1 RIMOC1 GPAT3 EVL SMIM21 CHST15 CDCA7 BRI3BP ACSS3 MAN1A2 CACHD1 SLC1A7 DSG2 DDC ST3GAL1 SLC25A35 MAPK13 XBP1 RPUSD2 MXRA5 CDK2AP2 PCOLCE ITIH2 DCAF11 UQCRQ GUSB ITPA ASB1 PRXL2B HABP2 PDIA4 SLC9A5 MAPK6 ESRRA CS ROMO1 EMC8 FGA PDAP1 AGAP4 MRPS10 PLIN3 ENO1 DECR2 NDUFA2 DPY19L3 ATPSCKMT GUCA1B OSTC PYCR2 IFT27 CXCL9 CEP170B SETD1A SHOC1 SOCS1 CNPY2 MFN1 ADAM12 DCAF4 CHDH DHTKD1 METTL27 RPA3 TENT2 FKBP1C SAMD10 FCER1A CHPF DDRGK1 GPX2 RASSF4 PON3 DPP10 DEF6 ATP6V0E1 ALDOC SCOC NENF SLC68A1 NQO1 SLC13A2 ZNF584 RPS26 CEP41 HLA-DQB2 SLC35G1 BUD23 ZNF678 KCNK5 RASGRF1 TMEM45B DEPTOR DAGLB C2 DPEP1 SHPK MYO1E FASTKD3 SLC1A2 SERPINA11 NFE2L3 DUS4L GNPNAT1 SLC67A1 IL4I1 MNX1 ATG4C ETNK2 IRF5 FZD7 TIMP1 MMP12 IFI16 SLC35D4 LDHD TMEM37 MPZL2 LINGO1 ILF2 CLPTM1L GAR1 CAMK1G GALNT7 CDH3 UBE2U MUCL3 POLR3G ESRP1 TBX6 GTPBP6 HPN AMOT TMEM205 PRSS22 TMC5 GRAMD2B SEC14L2 PLEK2 LY6E DHX32 TNFRSF21 SRPK2 CYP2J2 TXN2 MGAT5 L3MBTL2 SLBP FREM2 ARL4A FGF1 TECR CARNS1 NHSL3 ZNF273 SYT14 ULK3 EDN2 HOXB7 PNP MGST1 HLA-DRA ENDOD1 FAT1 COTL1 BRD7 IGDCC4 FCGBP FAXC PPP1R3C NLGN2 SHISA6 NFE2 TAFA5 TMEM192 ZNF629 NEK6 THAP6 PHB2 HLA-DQB1 OPLAH ISLR GLTPD2 AMY1C CLEC12B SLC35A2 MOXD1 ICA1 KBTBD6 BBOF1 MYDGF BEX2 RMI2 TMPRSS13 SLAMF1 SIMC1 CA13 IDH1 LRRC59 ZSCAN16 DNAJC25 CRELD2 SLC4A5 PLAU APOO UMAD1 MDFIC GAPDH GPATCH4 HLA-DPB1 ACP1 CFAP251 TBXT SUSD4 ISM1 DNAJA4 PRR15L ZDHHC1 GALNT14 VAPB PIGF ALDH5A1 SLC26A1 ADAM11 AP1B1 SLC17A3 ASB8 NEU1 LMAN2 TMEM208 ZC3HC1 SYT4 LARS1 DGCR6L RRBP1 RGS1 MTIF2 TTI1 POLG MOB3C HSDL1 SYNDIG1 SIRT1 LZTS3 TIMM44 SLC46A3 GM2A SIL1 MOCS3 SLC25A5 CIT SMCO4 IGFBP3 AKR7A2 GART GORASP2 ATRN NAXE CFI ADAP2 TMEM63C LMBRD2 ZDHHC4 GFER COMMD7 AARS1 TLCD5 CES3 GRTP1 CCT3 MYO1D MARVELD2 POLR2B CD1C ALDH1A3 SSR2 RFX5 ZNF469 RASSF10 SCPEP1 SURF6 LEAP2 MATN3 SEC24A NDFIP2 VWA2 EPHX3 COL12A1 CD40 TTLL12 ATP1A1 WDR6 NPRL3 DDOST TNFSF11 SH3BGRL2 AMY1B SLC35F6 SIX1 TSPAN6 CALR THY1 B4GALNT3 TJP3 TMC4 BET1 CLTRN PDIA5 CPAMD8 MTCH2 FBXL22 DTL PCNA SPR GCNT3 RHEB PTTG1 GEMIN2 POLDIP2 GEMIN5 THNSL2 SLC1A3 CTSA CTSE MEA1 LZIC VPS35L THBS2 NINL AKR1A1 SPOCK1 DYNLT2 ATAD3B COL18A1 CCDC167 TANC2 AGPAT1 SRSF9 CRYZ INAVA C1GALT1 PSD4 GOLGA7B TMED10 NRXN3 CERK WRAP73 RASAL1 ECEL1 HLF UNC5CL SFXN2 ZNF117 RNLS KDELR2 MATCAP2 C16orf89 NEB ALKBH2 NDC1 STAP2 TIGD2 PLPP2 TBC1D8B LRRK1 CKAP4 TDRKH CHI3L1 SMG5 QPRT MARS2 RNF40 POLR2C C11orf21 COMMD10 COX6C ZDHHC16 POC1A CFTR RHOD HS2ST1 RPN2 CD276 ACACA RBM41 KCNIP2 TMEM125 FAM135A RAI14 CTSK ZNF311 RMND5B PIGS HPSE PDZK1IP1 METTL1 CBLN4 ASCC3 SOX4 FAM114A2 SCUBE2 SFN NEMP1 LRRC15 GPNMB RNF19B PIGH CCDC43 BLACAT1 IL13RA1 CYP7B1 MIOX MPST COMMD5 TIMCC SOD1 HMGN3 SDSL ITPRIPL2 FKBPL AKR1D1 HOOK2 IL27RA IQCB1 UBTD2 AP3B1 IRX5 ABCC6 SSR1 DNM1 CUL7 SULT1C2 TMEM132B ARHGAP40 LYPLA1 ZNF468 SLC41A1 MMS19 POLD2 LRIG1 SCNN1A GADD45GIP1 CD1E RBM14 MPP7 EIF3B OST4 LGMN SMIM7 CACNB1 DKC1 MAP1S SLC16A2 SYNJ2 NPTX2 WDR5 ATG12 IGFL2 CENPK SEZ6L2 AURKA PSMD8 RAD1 ANKRD33 RAD9A NHS ALOX15B TMEM98 GPR160 BCL2L13 APOH EPCAM CETN3 SCRN1 HSP90AA1 FBLN2 WDFY4 SORD BOK TMEM238 TMEM39A TMEM79 SLC30A8 BCL2L12 ANKRD34B ZFP64 LGI2 CENPP HDHD5 CP PHC2 OTUD3 CFAP45 GREM1 PARP10 RPGRIP1L RNASE6 RGS14 AADAT SGSM2 BMP4 B4GALT3 FEZF1 PEPD FAM53A ABO NECAB3 S100A14 GINS1 SRPK1 RNASEL OAT CILP WFDC2 TDO2 UTP23 XRN2 AZGP1 LY6D APOD SYNGR1 STAU1 BYSL DLG3 ERH MAP3K9 ROR2 DEGS2 LANCL3 COL16A1 GALE HMOX2 SMIM3 PEX2 SACK1H MAD2L1BP XDH STEAP1 ADSS2 HOXC4 P4HA2 S100A11 PAM16 PAFAH1B3 MVP TMED9 TUBAL3 EEIG1 ADM2 GALNT11 CCNJL SLC26A5 JTB PON2 AGR2 LYSMD1 SP5 CBLC PFDN4 EIF2B2 LOX MMP1 NUP93 BCAS4 KIAA0513 GPT2 BRCC3 ZNF446 H3-3A ZMAT2 SMIM30 TMC6 XAGE1A FAR1 MPND MACC1 UBE2D1 BUB1 SLC2A10 ACOT7 FBN1 TBC1D24 TTC39A LY96 NARF IMP4 PARP1 COL8A2 SLC1A4 VAMP8 RRS1 CDKL2 AHCYL1 TFPI MUC1 SLC17A9 SCG2 PLEKHA6 KGD4 GPR171 PRSS36 MMP13 NLRP11 FAABTP PDXDC1 VPS26C PLA2G1B TMPRSS6 CFAP410 P2RY6 CCDC136 MST1R ST6GALNAC1 TM6SF2 SALL4 SEPHS2 SDC4 ORC6 LRATD2 FNDC5 C1QTNF6 TCF7 H2BC12 AGPS MMP3 TMOD2 GDE1 ACSM1 LIPG TYSND1 URB2 GREB1 COL22A1 SGSM3 PM20D2 COXFA4L3 PC NSUN4 PGD DCTPP1 CERCAM C14orf119 PTGR1 POLR1C PLXDC1 NAGA PPFIBP2 ATAD3C FOXRED2 SERINC2 SLC18A1 AIFM1 MROH6 PGP PYGB LPIN1 SLC30A1 STEAP3 PJVK SEC14L6 HSP90AB1 ISCA2 GPR143 PDZD11 PPWD1 LAMP5 PRDX4 B3GNT8 PPP1R16A NTN4 KDELR3 CXCL17 ZDHHC7 MAP3K14 PAK1IP1 AP1G2 CMAS ELOB STK32B CDH1 HMGXB3 IRX6 ZNF646 SFRP4 VPS9D1 ETV4 PPP1R14B CACFD1 LTB PPM1H INTS1 C4B LAMB3 TNFAIP6 HPRT1 TMEM70 UMODL1 TBL2 SPTLC2 EBP SFTA2 FNTB ABCA4 UPF2 CCDC117 SFRP2 RIMBP2 PRDX5 TPD52 MOCS2 CPVL IGFBPL1 MPV17 SQOR ERICH5 HORMAD1 KCNK1 ZNF761 CABIN1 FABP3 CEACAM5 AMPD2 SCNM1 SNRPG MORC4 TMEM63A ZNF567 HLA-DQA1 MIEF1 NME1 ATOX1 GLRX2 CHCHD10 TP53RK CST1 SLC11A2 CD207 TMEM144 COCH MFSD2A EIF3G SPPL2B TTC3 MMP15 ENTPD6 SLC3A1 ERLN HTRA1 WWOX GRIN2D GRK3 CRABP2 GASK1A TIPIN BHLHE22 GPN2 NPC2 GP1BA MLEC PLA2G3 INSIG1 ADGRG1 TRIM54 SGPL1 IPO7 CD1A MRPL55 COL5A1 DIO2 UGDH MMP11 SULF1 TRAF1 GALNT12 GGCT MTERF3 WFDC10B FIGNL1 AP1S1 SLC4A3 SLC52A2 SNTB1 GRB14 RARRES1 SLC6A3 LDHB ATIC NELL1 IVD ZNF485 SEMA3C PLPPR1 TEDC2 GMPPA TBX18 PFKP SMYD5 MANEAL SRPRB DTX2 CPXM1 AVEN ABCF2 PLOD1 TUBA4A OSR2 ADPRS EI24 KRTAP4-1 RAB29

Column: DataSheet_2.xlsx-Table_S5-Unnamed_5
Caption: amplified by polymerase chain reaction (PCR), using specific primers ( Supplementary Tables S1 and **S2**)  Click here for additional data file
Genes (1852): TMIE FZD4 FBXW12 ABLIM3 RNF152 HMCES M1AP PRKACG G0S2 SNX19 RSPO2 C16orf54 PDE2A MARCO STAC NXPH3 OR2B3 VIP CALCRL SGCG SAG RASGRP2 RSPH4A FAM110D HIF3A SYT11 RHOXF2 SYNPO2 PRSS23 PAFAH1B2 ADGRD1 DPP6 BTNL3 C5AR1 ATF7-NPFF CLDN18 EYA4 HHIP MAL NFATC2 MCEMP1 ENPP2 FBXO10 MAPK1IP1L JAM2 KLF4 HSD11B1 CFAP141 GRIK4 OR2AG1 SMLR1 CTNNAL1 TMPRSS12 CLDN5 R3HDM1 MYO10 RGS11 SOX6 BST2 TMEM174 FTCDNL1 SCD5 CMKLR1 GRM2 RAMP3 ADAMTS5 DYSF FBLL1 STRIT1 EDNRB CLIC5 FAM162B ZNF679 CHRM1 FBXL14 PCDHGA2 ZSCAN18 AFF3 RASL12 MT1G MAP1LC3A RBFOX3 LRRC19 EMSY VSIG4 AZI2 PFN4 KLF9 MGAM2 EXTL1 SERPINA5 CEP126 RGR HGF MCF2L2 MEF2D CHN1 APBB2 TMT1A OR1N2 ADH1B CSRNP1 TOM1L2 NCALD ZMAT3 CD300E TLE4 LHX2 GPA33 PDLIM3 PABIR3 MAMDC2 RPS6KA2 FAM47C AKR1C1 NSG2 CEACAM19 SPDYA XPC RASSF8 RNF122 PHLDB1 ZFPM2 ADPRH SLC14A1 GRK5 SPOCK2 GABRG1 GIMAP7 PSMA8 ZC3H12A NXPE3 NXNL2 TIE1 NCOA7 ZNF728 IL5RA NOP2 LAMC3 SPRED3 DNAJC7 CHRNA10 MAGEA8 MBOAT1 PROK2 CYP4F22 PHF24 SCML1 MAOA DNAI2 RIMS1 ADRA1D CCDC190 TERB2 CRIP2 CTNND1 LYG2 KCNJ12 CFLAR MTF1 TTC28 ST8SIA1 MPEG1 NPNT ADAM33 RBM34 SLC17A4 PLK2 ADRB1 SOX18 CXCR1 USP2 SLCO1A2 GJD2 BMP5 DSCAM RRAS SGCA SMAD9 TENT5B NTM RGSL1 RGS5 SCGB2A2 ZFHX4 DEFA6 MPDZ FLT1 MT2A FIBIN PRRT4 CAV1 OLFML2A DRC3 GIPC2 LTBP2 PLXNB1 RHOBTB1 SEMA6D STON2 ZBTB20 PRR11 GAGE1 LDLRAD1 SERPINB5 ARL15 RAB44 CADM2 SNAP23 SLC27A1 GPSM1 RAMP2 POU2F1 DNAH1 NR5A2 ADAMTSL3 APLP2 SASH1 FGF18 TLDC2 SLC35G6 ERICH3 SCIMP CAVIN1 LCLAT1 B4GALT6 ZFC3H1 PIF1 WNT7A CCNK C8orf58 ZNF792 ABCA9 UGT2B4 BAMBI SPOCD1 SMIM10 PRELP ENTREP1 SGIP1 KCTD12 ZIK1 ARL9 ABLIM1 TMEM221 GPR4 ROBO4 SNX25 MS4A13 MLF1 HECW2 GALNT8 TMEM220 KLK6 DSCAML1 LRP4 SMKR1 ITPKC VAMP5 DNASE1L3 FAM43A SLC10A5 VLDLR VEGFD PRCD DACH1 ALKAL2 PHLDB2 CDH12 ZNF438 ZNF423 MAP4K2 OR4N2 FANCD2OS ASIC4 GDPD2 MMP21 PIK3C3 BAALC ARHGAP6 CDKL5 TSHZ3 SPMIP5 CCM2L ARMCX1 ALCAM USF3 HYCC1 TMEM25 MGAT3 CAMK2N1 LRATD1 FADS3 TDRD5 YES1 KLF7 FAM124A PDGFRB CYB5A HSD17B13 KIT CHMP7 ZNF286A VPS37D ZNF547 XIRP2 CCN5 MTAP GPX6 CCL8 RGCC ITM2A TOX2 C19orf18 CAMSAP1 LDLR CFAP74 SESTD1 NEURL1B LLPH AKAP12 IL11RA KCNJ16 MAGEB3 CT45A1 SLC27A6 GALNT13 RUNDC3B TMTC1 TOPORS PRKG2 RGS2 BCAM MYL4 PDLIM1 RSPO4 TP53BP1 MUC15 PENK LRCOL1 TTLL1 TTLL9 MPP3 PCDHGA9 IQCN NUP214 MYT1L RTTN VAV3 KRABD2 ZRANB1 AIF1L EHD2 RALGDS SDR16C5 CCL14 ZIC5 TINAGL1 ART1 ZNF331 TSLP EFR3B P2RY14 EPHA7 SPOPL WNT11 PF4 SNTG1 CHRM2 BCHE TBX5 MED12L FRMD4B LPL CPM CCR3 MBD1 SLITRK6 PRPH CORO2A TUBB6 HOXA13 SLC19A2 MYCT1 LHX8 ARHGAP20 ASPA ATOH8 CDH13 SLCO5A1 ZSCAN25 CIMAP1D NEDD9 LILRA5 ADGRL4 MMP28 OR5B17 KANK3 PTPRM EZR H2BW1 KCTD8 ADRA1A BBOX1 KLF10 TEK KRTAP1-5 HNF1A SEMA3B SPMIP1 CHRDL1 EPB41L5 EMP1 BEND2 SYNPO2L DNAJC18 CDKN1A GFRAL MDGA1 PPP1R15A SLIT3 STC1 ABHD6 NME9 LYPD4 PATE2 DOK6 TLX2 TMEM47 SAGE1 LRCH3 MBD5 LAMA1 TACO1 RADX UTRN PCDHGA11 ADGRE3 SIK2 BTG2 KCNN3 SOBP TLL1 MTA2 NR2C2 ZKSCAN3 FABP4 ITPRIP DMD NR4A3 CCSER2 GFOD1 MATN1 FMO3 C17orf78 STARD13 COL6A5 CREB5 PTPRG OR51E2 PPFIA2 BCAR3 ANGPTL4 WDR88 FHL1 CDKN2B TLE1 TSPAN8 DOCK6 TACC1 QKI DUSP14 NDST4 MSH5 MMRN1 PCDH9 GJA4 ZNF473 KL YPEL2 NOS2 VWA3A RAI2 CDH4 LRRK2 LTBP4 CDH6 SLC4A1 LRRC10B TRIM10 NKAPD1 THSD1 PTN OR10G3 TNFRSF11B SPINK5 HS3ST5 SERPINB11 CYSLTR2 OR10V1 GCOM1 CEP128 STAP1 GUCY1A2 ZNF385B TMX2 PPP6R3 CYP4F12 FOXN2 HAP1 SNX15 HIVEP2 ID3 USP26 MUC17 LRRIQ1 OR2V1 DAPK2 CST7 MAP1LC3B2 LCTL PRKG1 RPE65 APBB1 HSPB3 HBEGF UGT3A1 PRX GIPC3 SLC14A2 ZNF283 SNX22 WTIP KDR TSPAN18 NFIL3 DLL1 PTPN20 SCARA5 RPP21 TYRP1 LIMS2 MACF1 CACNA1C PM20D1 CPED1 NOTCH4 CHD7 CDIN1 ADAMTSL2 KLF6 CSNK1A1L CACNA1A TULP3 DCDC1 RASGRF2 UACA SCUBE1 AVPI1 SH3D19 NDEL1 HNRNPCL1 PLVAP GPX3 PKIG ONECUT2 ANOS1 MMP25 APLN ABCA10 EFCAB12 TMEM178A GIMAP1 JHY PLA2R1 MYOM1 FOSL1 MYO16 OR2AP1 CREG2 FABP7 ANXA8L1 FGFBP2 OR5W2 MAST3 LRCH1 ACE ROPN1L GPR83 ITIH5 CYP1A1 PRSS51 MYRIP FGF10 ARHGEF4 COLGALT2 ERG MIEF2 TMEM255B SYP VWF FILIP1 GALNT17 GPRASP1 GRPEL2 CCDC85B INPP5K SORBS3 IL5 SERTM1 JAG1 CFD GLIPR1L2 TBCEL ATP11B RAB40A PPARGC1A SCN1B TMEM255A NFATC1 RNF8 PTPRB LDHAL6A HECA IFIT3 GBP7 MIDN COX4I2 ATP13A5 SLC12A4 PTCH1 TMEM270 NCOA1 ABHD1 AOC3 POPDC3 NEGR1 CCDC54 TREML4 COL4A3 ZNHIT3 SELE PALMD SEC14L1 ZNF829 ADGRA2 NKD1 DLC1 ADGRG3 FSIP1 NMUR1 SIDT2 SOX7 FAM131B CHRNA9 PRR32 LMCD1 SLC1A6 IL7 CA4 PRKCZ SBSPON KAT6A NAP1L2 PURG GLP2R FBXO24 MET MS4A15 GLE1 S1PR5 PPP1R14A CNTN4 RBM46 ZNF564 TMEM117 RNF224 INMT ANKRD29 MAGI3 ZNF707 NOS3 SI SSBP2 THEMIS2 CPT1C MUC5B A2M GAS2L1 EPAS1 STOM KBTBD12 TP53INP2 HTR7 EEF1AKMT2 JDP2 KIFC2 CFAP91 RIN3 ERICH6B ISL1 TRIB1 OR3A3 ECSCR SINHCAF WDR93 LAYN PTGS2 OR51M1 JUNB KIF21B NXPH4 OR10T2 PRR19 FREM3 NEK3 NR1I2 ACVRL1 MCHR2 B4GAT1 ARHGAP23 PMP22 SLC5A11 OOSP4A HMBOX1 KAZN PIP5K1B IFT57 TNNC1 HBA1 GPRC5B UBN2 CCKBR CTDSPL GIMAP8 SERPINB13 ADAMTSL1 ZNF333 HRH4 ARPIN PELI1 TPPP PDE7B TRIM34 DUSP1 CCL2 CFP PCDH12 LRRC32 HSPB2 DMWD DKK3 TPO NDST1 TMEM74B THBS1 KCNN2 VIPR1 USHBP1 NLGN1 TRMT10C GPM6A VGLL3 CELF4 SHISA3 FRA10AC1 AGR3 ZPLD1 PMEL CD209 PI3 EXOC8 SGCB PTGER2 TSPAN7 DMRTC2 ACADL STARD9 DAB2IP CSPG4 DST APOBEC3A FCRLA USP49 SLC35F2 GIT1 SLC5A3 MYADM DAOA BTNL9 FGD5 HRG MT1E NOX3 PRAME GZMH NHERF2 CDH19 EFNB1 SLC30A10 SOSTDC1 CCN2 ATP2B2 PLCB4 CAPN14 STS TRIM63 DIPK2B MYBPC3 HCN4 KCNMB4 SYT5 FGD4 ZNF630 ADCY4 HPGD MAPK12 HS6ST3 HIGD1B EML1 EVA1C TGM2 TTN TBCK INKA2 REEP1 CYP3A7 CENPF SHPRH SHOX RAPGEF2 LRRC70 IL33 DNAAF1 LURAP1L LDB2 ABCB1 ANO3 CEP164 RASIP1 EXT1 PSTK CD247 KCNT2 PLEKHA1 KCNJ2 GPIHBP1 MAOB HBB CNN1 GYPC KAT6B MYO3A HYAL1 ALG14 CREM CTSG RPA4 ATXN7 S100A12 CPLX1 RNF182 KLK3 COL21A1 ETFBKMT KRT3 ZNF627 GABPB1 PTGR2 CCBE1 PALM ZMIZ1 DBH CDH5 ZNF195 PRCP CRISP1 AGTR2 DNAAF9 IL6 FLT4 LBH SLITRK2 CLEC4C GPRC5A ZIC1 GNLY BCL6B SNCA MSLN SAMD9L MME KCNA3 ANGPT1 TBC1D2 PMM2 GPM6B ABCB11 MINDY4 TMPRSS11E THSD7B FCGR3A EHD1 ME3 CFC1 PYY SEMA5A AVPR2 ELK3 CALCOCO1 HMSD ROBO2 NES DPY19L2 AMOTL1 TP53INP1 HSPA12B CPN1 NEDD4L PEAR1 ITIH3 SELP CCDC194 TLR4 CCL23 KIF26A CD22 NDRG4 MS4A7 CRHBP MMRN2 XAGE2 NFIB CNOT7 ZDHHC14 ARSH MBD3L1 PDE8B PDE3B PCDH17 JPH1 TENM1 HDAC9 ARHGEF40 WNT2 PGLYRP2 EPN2 COL5A3 SH2D3C LAMA4 MT1A CD93 GKN2 RASSF9 LZTFL1 IGF2BP1 JUND KRT4 FLI1 MGAM CARD16 UEVLD RDX NCAM2 KLHL35 TAF7L ZNF821 DUSP15 CENPA ISL2 LAMA3 PNLIPRP1 RFX2 ANO6 NRARP NIBAN3 ADAMTS7 EMP2 PIGN KCNK6 CELF2 DGKH WEE2 ARID3C ENG PDCD6 TCF15 ZFTA PLEKHM3 NPIPB4 SLCO1C1 SRPX ARID5A MASP1 ACMSD SLC6A4 LRRC4 LIPE FHL5 GALNTL6 KCTD9 CLIC3 TBX4 TRPC3 DNAJB1 EFCC1 CREBRF MTTP FCN1 PRAMEF4 DEPP1 ABI3BP ESAM HHLA1 PHLDB3 PKN3 HOXA5 BCL10 WDR27 ELAVL2 DSTYK LRRTM2 VRTN TCF21 EMCN ITLN2 NPR3 TGM1 FAM167A VEGFC DCC AGTR1 OR52A1 CSNK1G1 GNG11 CHAT C1orf21 PAPSS2 ADGRL2 PEG10 RBM7 PCF11 NRGN ING3 NKAPL CASZ1 RNF112 FOXF1 CASKIN2 SHANK3 PEAK1 PPEF2 TTYH2 LILRA1 ZBTB38 GABRG2 OR10AD1 EPHA5 LRRC8B ST6GALNAC5 CLCN2 CAVIN2 RXFP1 AQP4 SWT1 TXNDC8 EFEMP1 AQP6 GARIN1A MYL9 ZNF879 FAM209B SETBP1 PZP MRPL41 GPR179 ZNF782 ARGFX FUT1 TENM2 GALP PREX1 FAM124B NEXMIF ATP1B3 NRG1 ALPP RBMS3 SNCG KCNB1 HEATR4 FRY NKX3-1 OR5K1 CFAP97D1 FRMD3 OXR1 ADARB1 PTPRT PALD1 CCN1 WIF1 TCEAL7 FRAS1 APAF1 OSGIN2 NFIA OR2L2 TNFRSF17 PROS1 LYPD5 SPINK9 ADD2 CCDC68 ABCC11 DOC2B PDE1C LIFR KIAA0040 TM4SF1 CPB2 CSF2RB NR2F2 GATA2 BPI CFL2 SLC26A7 RHOB ADCY9 GIMAP4 SPMIP7 SSX1 PRICKLE2 DGKZ CGAS SIK3 VSIR PTGR3 CACNG8 EPHX4 ATF3 CAPN11 KLRF1 CELA2B SPTBN1 MUC22 MYC SMAD4 GPC5 RRAD CFAP210 ALKAL1 SAXO4 PDLIM2 TAMALIN LYVE1 FAM107A PDGFRA ZEB2 DIPK2A PDK4 NAP1L5 TUSC1 SIRPB1 ANKRD30A INO80C TGM5 SAXO1 COX7A1 NRG2 SH3TC2 ZBTB8B CCDC50 EXTL3 KANK2 WFDC12 ARHGAP28 ZNF670 RHO UBXN7 ST8SIA6 OPRM1 AKNAD1 IL3RA ABCA8 NNAT PCDHA9 ANKRD1 CRLF2 LCNL1 ZNF229 BTBD8 PCSK7 MEIS2 PGM5 RGS4 OR1D2 FOXM1 NIBAN2 ECE1 GPR135 ATL1 FOXF2 MAFF GKAP1 UPB1 SOCS3 TBX3 FAAP24 CCDC30 TCEAL2 SLC5A9 CNMD ALS2CL GPX5 ACKR1 DENND1A ADGRL1 PTGDS CYYR1 COL26A1 MED31 SLCO2A1 RERG TCF4 PTPN5 LRRC34 NR4A2 E2F7 JCHAIN PTGER4 TFDP2 SERP2 PNPLA1 OR14C36 ECT2L CARHSP1 ARHGEF6 MICU3 PNLDC1 ADAMTS8 C9orf57 MYO15B KLF3 CXCL2 SAMD8 SERPING1 KCNV1 HEG1 RANBP3L LHX6 ZNF704 ELMOD1 PLK3 CASS4 TMEM100 CCDC152 TRIM64C C5orf58 CBFA2T3 SERAC1 PAQR9 HLX RADIL PIAS1 SLIT2 PLEKHH2 CPT1A LTC4S SLC16A13 SPACA7 MYH10 ZNF329 VDAC2 WNT9A SLC38A5 DMAP1 OR56A3 STARD8 OMG DNTT LRRC49 ECRG4 RARRES2 ZNF805 PGAP1 DNAI4 FMO2 SAMD7 APC2 BATF2 BTBD18 GALNT18 BAG2 CTXND1 ID1 EPB41L2 FIBCD1 CTNNA3 PTH1R ANKRD40CL COL6A6 C2orf15 ARID3B NFKBIZ NXF3 CDNF GIMAP6 PHF21A SLC36A2 CYP4B1 PEBP4 OLIG2 CPS1 DBR1 NR2F1 DPF3 ANKFY1 DFFB OR1L8 ADAMTS4 UBXN1 SOX17 SNRK HES4 GALR1 CDH9 TMPRSS11A SCAI FEZ1 SLC25A30 TLE2 CLPB SPARCL1 ANGPTL1 TBC1D9 ABCG4 NEBL CDK15 ATP13A4 SIRT5 MYO18A ADM PRRG1 TTC32 OR2V2 FPR2 B3GALNT1 RCSD1 UPK3B ZNF236 TMEM109 EBF1 SLC25A25 F10 DMRT2 TSPAN19 SIGLEC5 PLCE1 GLCCI1 MOGAT3 MEF2A DRC7 HYPK LIN28A FCN3 PHKG1 PRR30 MAPRE2 ARHGAP29 LRRC8C PCDHGA10 SLC22A17 NOSTRIN SCN4B LEFTY2 LRRC4B HBA2 BID LMO7 C2CD2L COL13A1 SRGAP1 OR51I1 S100A3 NALCN RAB11FIP1 HMGCLL1 EGR1 APLP1 KLHL9 UGT2A3 NTNG1 PCDHB5 CD151 ADARB2 FATE1 SCN7A GFRA1 KIF17 ETS1 SLC25A37 PROM1 GABRA3 OLFM1 ITGA1 LHFPL6 MYBL2 COXFA4L2 NCKAP5 LIMCH1 CXCL8 NIM1K FAM13C TTF1 EN1 IGLL5 STXBP6 AGER C18orf54 LRRN3 CCDC69 NETO2 MAP2 MFSD6 ABCA6 NUDT6 ARRDC4 TMEM269 SCN3B ZNF211 AAMDC ARHGAP18 TBX22 JUN ZDHHC5 SLC66A2 AREG FOSB HACD1 DOCK4 SEMA6C ADAMTS9 JADE1 ZNF347 GADD45B ELMO1 TGFBR3 CNTN6 C8G TAL1 ZNF135 ITPR1 CCL21 CDK17 TMEM212 RHOJ MOBP SVEP1 NHSL2 SGCE MCOLN3 WDR74 AMOTL2 OSBPL5 RXFP4 CORO2B MAP3K8 HDAC11 FOXO1 RAB3C TTLL2 SH2D4A GNAI1 BICD2 FCAMR TAS2R5 JAG2 PHACTR3 SCEL PITPNM2 RND1 ZFP42 TSSK6 RBP2 CORO6 CABP5 MT1X KLRD1 JPH4 B3GALT1 FAM171B MYL3 NEXN KLK10 AOPEP LRTM3 CRP ARC TTLL11 NCAM1 ANXA8 RND3 CACNA1E GPR20 MFAP4 F3 ST6GALNAC3 PGAP4 ATRNL1 PRRG3 IL15 CDC42BPG NPAS3 GPC3 GBP1 COL4A2 KANK4 LMOD1 KIR3DL1 LAIR2 HACD4 CRIM1 DNAJB4 SERPINI2 PTAFR ID4 CBLIF SUMF2 GZMA CAV2 LEPR ANXA1 GOT1L1 CSPP1 ERCC1 CH25H FSTL3 ZFP36 H2BC21 OTUD1 ST7L RBMS2 AHNAK TLR6 CIMIP1 DUSP4 PKHD1L1 DDB1 CTNND2 F13B IL1B SYNM XKR9 NID2 CSF3 TCF7L1 DENND2A FBLN5 DIRAS3 APH1B PNPLA2 BRSK2 MATN2 ST8SIA5 BTBD19 WNK4 MTRF1L CCDC39 CD34 KLF2 SNAP25 LY6G6C S100A8 LIMS1 WNT3A FXYD6 SULT1C4 ADAMTS1 SLC35G4 CADM3 CWF19L2 PDZRN3 ZFP37 HTR3E GPR162 C1QTNF7 OR4D9 PDE5A S1PR1 PLEKHG2 RAVER1 LATS2 KLHL24 TAGAP CYB5R2 ZNG1B CCDC141 AR DGKE IL12B ADGRG6 MXRA7 GUCY1B1 RBP7 ITGA8 ARHGEF15 MROH2B HYAL2 GSTM5 CRYAB LASP1NB NRXN1 MAPT F5 NUTM1 FGFR4 BDNF SMTNL1 DPYSL2 TBX2 PLA1A SGK1 SGMS2 ITGA3 TTL LMNA WBP4 PKD2 ZNF518B EVI2B PLCZ1 SUPT20H KCNS3 DNAAF6 CITED4 MKRN2OS STAB2 PPP2CB BMERB1 FAT3 TAFA4 TRPV2 HSBP1L1 CYBRD1 KLRK1 ARAP3 TNS1 TRABD2B KCNK3 DMRTA2 SERPINA7 BMPR2 JCAD ULBP1 CXCL3 GRIK3 SLC25A31 CNR2 SRGN PPFIBP1 PAGE1 BMP2 PLPP3 ANXA3 STK10 SEMA6A NAALAD2 TTLL7 PODXL METTL6 AGXT2 C1orf115 PLAC8 PLAC9 GPER1 NXPE4 FCGR3B EDN1 ITGA6 NPDC1 PRKCG HTR3A NFKBIA BACC1 GOLGA8A TAF10 IL26 ITGA5 PTPRD TIPARP TMSB15A PLAT NIPSNAP3B ADCYAP1 MYO1C LAMC2 FAM219B NR2E1 PAPOLG ACSM2A VN1R1 SLC16A12 DENND3 NDC80 MBNL2 EMC3 RUNX1T1 ATF7IP2 KRTAP5-10 CDO1 CACNG6 TLR1 ADGRL3 SERTAD1 SKOR1 MYO5B RAPGEF5 ACTL6B TREM1 FCRL2 GDF10 CCAR2 ARHGEF10 ASRGL1 GJC2 VSTM4 SMC6 LMO2 FAXDC2 TGFBR2 FIG4 TDRD3 ARRDC5 ZBTB10 RSF1 HEYL NKG7 CCL25 SLC24A4 CCNI2 PKD1L3 ENTPD2 HPX CD14 ICAM1 SLC38A2 PECAM1 NFASC ARHGEF33 NOCT TIMP3 MMP27 SIM1 RBFA THBD RBPMS2 FGF9 ATG9B RIMKLA CNTNAP3 GAS6 RTKN2 UNC13C CADM1 BMPER HSPA1L CCDC102B RDM1 VAX1 KIF13A ID2 SPATA21 CAB39L PIAS2 CLEC14A SLFN12 ZYX IL31 OR10H4 RAB9B ZBTB7C ITPRID2 NOVA2 LMTK1 SLC19A1 TRPC6 PKNOX2 MEIS1 LUZP2 ARAP2 SIK1 CCND1 PRKCH CD300LG IQCF2 EID3 CCNL1 SLC15A1 ZNF471 PLAAT3 ADAMTSL5 TEX15 CACNA2D2 ADAMTSL4 STX11 MYLK3 OR6C70 DRC11L NAGPA KCNJ8 AGMO ITGBL1 STC2 STIM2 ICAM5 CDKN1C TAS1R2 AFAP1L2 KLK5 ALOX12 FOXP1 WFS1 CLSTN2 COL4A5 OCA2 TSSC4 C2orf81 KCNK10 ADGRD2 EDNRA GABARAPL1 TNFRSF10D MED27 SLC10A1 OR2AG2 CTNNA2 FHIP1B ERBB4 NRN1 MYZAP DOCK5 EGFL7 OR5A1 SLC6A13 BEST3 TRIM51 DYNC2H1 FRMPD4 DNAJC5G ATP1B4 OR9Q2
